Source: Rummagene, which extracts columns of genes from supplementary tables. Genes are given as human symbols even where the study used another organism, and not in the table's order.

Genes (57): PDE12 STAT3 BSN REPS1 MRE11 DDAH2 MAB21L1 DPF3 VCL PFDN6 AGRN SRC AK1 GDAP1 SREK1 SLC4A5 ADD3 PRPF6 CTNNA1 DNAJC11 SMCHD1 RUFY1 GK RPL27A YWHAE CAPZA1 SEPTIN5 GFAP ETF1 SEC63 PSME1 IDH3B CLTC RPE65 SEC24B RO60 LRBA EIF2S1 SEC23B VAT1 OXSR1 DNAJB6 GFPT1 PPP1CC DIP2B BCLAF1 SUGP2 LZTFL1 VWA8 GNGT1 UBE4B ABR OSGEP SLC3A2 MT-ND1 FLNB PSMD3
Column: jpm-13-01580.nxml--Gene_Names
Caption: total of 59 proteins were significantly regulated in bevacizumab intervention in CRVO (Figure 3) (**Table 1**)  Significantly regulated proteins ordered according to fold changeIGHG1IGKCMT-ND1SEC24BGKAGRNBSNTROVE2RPE65SEC63SEC23BREPS1SUGP2PPP1CCGDAP1SEPT5IDH3BPRPF6ABRPDE12SMCHD1AK1DIP2BUBE4BCLTCRPL27ADDAH2YWHAEPSMD3VCLSREK1ADD3OSGEPCTNNA1DPF3SLC3A2EIF2S1VAT1RUFY1STAT3ETF1PSME1DNAJB6LZTFL1OXSR1SLC4A5GFPT1DNAJC11VWA8GFAPMAB21L1BCLAF1FLNBSRCMRE11ACAPZA1LRBAGNGT1PFDN6

Paper: PMC10672637
